Paper: PMC11173892
Source: Rummagene, which extracts columns of genes from supplementary tables. Genes are given as human symbols even where the study used another organism, and not in the table's order.

Column: molecules-29-02434.nxml-Table_1-Gene_ID
Genes (26): ATP5F1A, CPS1, EEF1A1, EEF2, HNRNPM, HSPA8, KRT1, KRT14, KRT18, KRT7, KRT8, KRT9, METTL2B, PCBP1, PON2, PRDX1, PRKAR2A, PRKAR2B, RAN, RPL13, RPL24, SLC25A4, TKT, TUBA1B, TUBB4B, TUFM
